Gene lists read by software from the paper's tables and supplementary files (Rummagene). Names were converted to human gene symbols, whatever the organism studied; row order is not kept.

Genes (669): ZNF175, HHEX, ZSCAN18, ZNF791, FOXO1, GATAD2B, ZNF232, MBD2, ZNF460, MEF2D, ZNF234, SMAD3, ZNF649, POU2F2, MBD4, ELF1, TCF3, CC2D1A, TRAFD1, ELF2, ATF6, MAFF, STAT6, USF2, SP140, ZNF675, ZNF143, CREM, TP53, ZNF77, TFE3, SON, REST, ATF7, NFATC2, SMAD4, RBCK1, NFE2L3, TTF1, ZNF668, ZNF711, MBD1, ZNF426, ZNF471, ZNF576, KLF8, ZEB2, ZNF528, NR1H2, ZNF783, ZFY, ZBTB22, ZBTB41, ZNF581, ZNF595, AEBP1, IKZF1, ZBTB7A, MAFG, STAT1, ZNF565, ZNF317, ZNF692, ZNF451, DEAF1, RBPJ, ZNF394, EGR1, KDM5B, NR2C1, ZBTB38, CXXC5, ZNF418, AKAP8L, GLYR1, ZNF746, RELA, PHF1, DR1, TGIF2, RXRB, ZNF701, LCOR, YBX1, ZNF26, ZBTB49, CEBPG, ELF4, ZNF846, ZNF429, ZFAT, ZNF669, ZNF391, AEBP2, PA2G4, ZNF845, ZNF398, MTERF3, SMYD3, SP2, PPARD, TGIF1, ZNF33A, NFIC, NFYB, NR4A3, AKNA, NFIL3, PATZ1, ZNF438, ZFP69, PRDM2, ZNF76, ATOH8, EBF4, ZBTB20, ESRRA, SRCAP, ZNF589, ZNF222, MXD4, NFKB2, ZNF12, TRPS1, ZNF267, ZNF260, ZNF169, BBX, HBP1, ZFP91, TFEB, ZFX, ZNF182, ZNF134, PBX3, CAMTA2, SNAPC5, DDIT3, ZNF250, MYNN, ZFP3, FOXK2, ARID2, PLAGL1, THAP7, ZNF467, ZBTB25, CUX2, MSC, ARHGAP35, ZNF493, CTCF, ZNF280B, KCNIP3, E2F3, YY1, ZNF93, SETDB1, ZNF573, ARNT, GTF2B, ZNF559, BPTF, ZNF518B, ZNF276, ZNF611, ZNF473, ZNF613, WIZ, ETS1, IRF2, SNAI1, ZNF226, ZNF629, SKIL, RBAK, ZBTB24, ZNF549, ZNF333, ZEB1, ZNF616, MYSM1, ZNF280D, ZNF92, MTERF4, ZFP90, ZNF71, RLF, ZNF343, CDC5L, CREBZF, MBNL2, KCMF1, ZBTB14, GMEB2, ZNF592, DMTF1, TBP, ZNF654, ZNF136, ZNF195, DBP, ZNF689, ZNF557, ZSCAN21, MZF1, ZNF319, TFCP2, ZNF624, SAFB, PLSCR1, HLX, PKNOX1, ELK4, ZNF652, RUNX2, GMEB1, KLF13, ZNF335, ZSCAN26, ARID3A, ZNF496, CREB1, KLF3, ZNF385C, ZSCAN16, KIN, SAFB2, NFXL1, L3MBTL3, ZNF740, ZNF879, GZF1, ZNF107, KMT2B, ZNF408, ZNF569, REPIN1, ZNF350, RBSN, STAT5A, ZNF207, ZNF555, ZNF574, ANKZF1, GTF2I, TFDP2, ZNF512B, ZNF384, ZNF562, BHLHE40, ZNF580, ZBED4, ZNF331, FOXJ2, ZXDC, GATAD2A, KMT2A, ZHX1, ZGPAT, CREBL2, ATMIN, BACH1, ZNF407, ZNF487, IRF3, ZBTB4, SNAPC2, ZNF274, ZNF135, IRF5, ZNF770, SETDB2, THAP1, ZFP82, ZNF34, ZKSCAN8, SREBF1, NFX1, THAP4, ZNF598, ZNF655, ZNF841, NR4A2, THYN1, STAT2, SP100, NFAT5, ASH1L, KLF4, JUND, CHAMP1, SRF, ZNF184, KDM2A, ZNF341, ZNF513, CEBPD, VEZF1, ZNF510, DOT1L, ZNF253, ETS2, ZNF420, ZNF597, NR1D2, USF1, MYBL2, REL, TSC22D1, ZNF22, HIVEP2, ZNF646, BAZ2B, ZNF256, MTERF1, ZBTB11, FOXJ3, USF3, KLF12, ZBTB43, NR4A1, BCL6, ZNF219, RFX7, ZNF326, THAP3, ZNF425, LCORL, BMAL1, ZBED5, MAX, ZNF445, TEF, NFKB1, ZNF568, ZNF318, ZNF605, CSRNP1, ZNF121, HINFP, ZSCAN25, ZNF430, KLF11, ZNF664, HMBOX1, ZNF641, ATF5, GPBP1, ZFP64, PRDM4, HSF1, KLF2, PREB, ZNF665, HIVEP1, ZNF273, IRF4, CEBPZ, CGGBP1, ZNF37A, ZBTB33, KLF10, LYL1, RFX3, ZNF837, FIZ1, MLX, ZNF146, MTF2, ZNF416, ZFP62, ETV3, GLI4, CSRNP2, ZNF776, ZNF217, ZBTB18, L3MBTL1, CIC, PRDM10, ZSCAN22, ZNF75A, IRF7, ZNF160, ZNF213, RUNX1, FOXN3, XPA, ZNF324, ZNF28, CREB3, ZNF83, ZNF101, ZNF596, ZNF248, ZNF382, AHDC1, ZNF671, KLF6, NR2C2, ZNF79, UBP1, TCF12, ZNF212, HIVEP3, ZKSCAN4, ZNF397, ZNF836, POGK, SETBP1, HMGA1, ZNF154, ZBTB35, ZNF674, ZHX3, ZBTB44, ZNF141, HES6, CASZ1, AHCTF1, ZNF805, SNAI3, ZNF44, TCF20, RUNX3, HMG20B, ZNF706, ZNF230, ZSCAN5A, GLMP, CREB3L2, NFATC3, ZSCAN29, IKZF2, ZNF16, JUN, SOX4, NCOA1, ZNF516, ZNF431, CAMTA1, ZNF608, PLAGL2, ZKSCAN1, ZNF142, SPIB, ZNF816, SP3, ZNF606, NCOA3, ZNF25, HOMEZ, DRAP1, PURB, ZNF880, TET2, ADNP, MECP2, RFX5, XBP1, MGA, NFYC, ZNF526, PURA, FOSB, ZNF224, STAT3, ZNF432, ZNF777, ZNF133, HIF1A, THAP11, JUNB, ZNF512, NAIF1, MEF2A, NFE2L2, ZBED11, ZNF480, TBPL1, ZNF346, ZNF714, ZNF17, STAT5B, GPBP1L1, SP140L, REXO4, ZBED1, MEF2C, CARF, ZNF680, ZNF789, SMAD5, POU2F1, TFDP1, ZNF672, ZNF518A, ZNF45, ZKSCAN5, NKRF, ZNF18, FOS, KDM2B, ZNF140, ZNF468, MBD6, TOPORS, ZNF567, PHF21A, ZNF823, ZNF292, ZNF584, ZNF189, ZNF667, FOSL2, SNAPC4, CXXC1, ZNF84, NFATC1, ZNF775, PPARA, ZNF436, ZNF202, JRKL, ZNF3, ZXDB, LIN54, SP4, THAP6, PHF20, ZFP30, ZNF696, ZNF263, ZBTB21, ZNF688, NCOA2, FOXK1, ZBTB2, ZNF618, ZNF506, ATF1, CLOCK, ZBTB17, ZBTB5, ZNF609, ZNF780A, ZBTB10, ZNF766, THAP5, TERF2, ARID5A, ZNF500, ZNF345, TERF1, ZNF215, ATF6B, BAZ2A, KAT7, NFYA, MBD3, ZNF362, ZBTB34, ZNF225, MLXIP, ZNF277, ZNF354A, ZNF700, ZNF43, RELB, ZNF691, ZBTB3, FOXN2, BCL11A, ZNF621, ZZZ3, IRF1, ZNF266, ZNF281, ZNF830, ELK3, ATF4, AKAP8, ZNF586, ZNF708, CHCHD3, SGSM2, BRF2, PBX2, ELK1, ZNF33B, ZNF507, DNMT1, SPEN, ZNF236, SP1, GABPA, ZNF623, ZNF296, ZNF200, FOXP1, SPI1, ZNF174, MYCL, MXD3, PIN1, ZNF524, ZNF383, CREB3L4, E4F1, ZNF614, RREB1, ZNF148, SP110, ZBTB40, MTF1, SCMH1, MYB, DNTTIP1, HMG20A, ZNF710, ZNF7, SATB1, ZBTB1, ZNF736, EEA1, ZNF414, NRF1, HMGN3, ZNF639, TERB1, CUX1, ZNF800, ADNP2, IKZF5, MXD1, NR3C1, ZNF687, ZHX2, ZNF440, ZNF251, NFE2L1, THAP12, ETV6, FLI1, ZNF275, CENPT, ZNF100, ZNF334, ZNF347, SREBF2, TET3, ZNF24, ATF2, TMF1, E2F4, ZBTB48, GTF3A, ZNF268, HSF2, ZNF534, IRF9, FOXO3, MTERF2, ZNF644, TCF4, IRF8, PRMT3, RARA
Column: ppat.1009674.s012.xlsx-Sheet1-Gene_Symbol
Caption: **S4 Table**  List of genes above the threshold of 100 read counts included in the compendium of cell transcription factor expression for pDCs in SIV infection of rhesus macaques.(XLSX)  Click here for additional data file

Genes (334): CTSD, PLXND1, CAPNS1, HLA-DRB1, IL13RA1, PLXNB2, SEMA7A, HLA-DPA1, CDH15, CALR, CD63, BMPR2, S1PR4, CALU, YBX1, TMEM9, C1orf159, ATP6AP1, TRPV2, SSR2, SEL1L, TNFRSF14, PTK7, TM2D3, FBN2, P2RX7, ITGB4, HYAL2, ATP1A1, TMEM87A, P2RY8, SCARB1, SORT1, CD59, CALCRL, GPR132, LAMB2, TIMP1, IL17RA, MAN2B2, CCR10, PTPRC, CD58, SEMA5A, CD47, CRTAP, LTBR, EMILIN1, IL10RA, TGFB1, ATRN, CLEC4C, NUP210, SLC9A1, TNFRSF21, CD86, PECAM1, NPTN, STIM1, IFNGR1, TMED4, HLA-DQB1, MMGT1, LAMP1, SEMA4D, CCR5, GPR174, MST1R, RNF13, EPHB1, HLA-F, SLC12A7, SLC12A9, SLC38A1, ADAM17, NCSTN, AGRN, LDLR, TM2D1, IFNAR1, SLC39A10, IL2RG, ADAM22, CR2, PLAUR, ITM2B, SLC7A5, EMILIN2, INSR, HLA-DRA, MFAP3L, FAM174A, IFNAR2, PCDHGC3, IGF2R, CASD1, TNFRSF1A, PTTG1IP, SPPL2B, FAM174B, TIGIT, ATP1B3, HLA-C, ADRB2, RNF130, FCGR2B, SLC9D1, CMKLR1, P2RY10, CSF2RB, HLA-DQA1, VAMP5, IL27RA, GNPTG, CD84, TIE1, ATP6V0A2, PCDH1, ADAM10, ACTN1, FLT3, CD79A, CD40, SUCNR1, SLC2A1, CR1, ADAM15, PARM1, CCR7, PTPRJ, ITPRIP, FAS, TTYH2, ITGB2, GPI, ITFG1, ICAM3, SLC8A1, HLA-DPB1, ITGA5, CD44, SELPLG, EPHA1, LILRB1, PLXNA3, FGL2, ST3GAL1, NOTCH2, PTPRK, C6orf120, IL10RB, HLA-DQB2, RHBDF2, SPPL2A, EPHA2, FAM171A2, FGFR1, TMX4, TNFRSF17, IGSF8, NAGPA, SEMA4C, DAG1, CSF2RA, PLAU, GPR107, M6PR, CD79B, CDH2, LAIR1, MS4A1, LNPEP, GFRA1, EXTL2, ITGAL, AXL, NPC1, IL4R, VDAC1, LRP5, SLC12A6, PLVAP, NRP2, SLC44A1, HLA-B, LRRC25, TMEM87B, RNF149, DCN, CD74, ITGA4, PTPRS, DGCR2, PLBD1, SUSD1, SSR1, ANO6, ADAMTSL4, F13A1, PANX1, CXCR3, ADAM9, SELL, CNTNAP1, THBD, MR1, CREG1, SERPINF1, MIA3, QSOX1, CD27, ITGB7, EMB, PTPRF, CYBB, HFE, NEGR1, PLXNC1, BTN3A3, SLC6A6, SPRING1, LPAR5, TLR1, SIGLEC6, SLC23A2, CLEC12A, CD55, HLA-E, PTPRA, ITGAV, CXCR4, PGAP6, BTN2A1, ABCA7, RAB5C, SLC3A2, CRELD2, KCNA3, ICAM1, NEU1, OLR1, GALNT1, GRN, FCRL5, ACP2, RPN1, TMEM132A, CSPG4, ALCAM, BTD, LMAN2, DDR2, CYTH1, CYSLTR1, RPN2, ITGB1, TXNDC15, ABCC1, IL6ST, PRNP, GLG1, CD4, CD180, SLAMF7, HLA-DQA2, TFRC, NRP1, HNRNPK, CD46, SEMA4A, IL3RA, LY9, SIGLEC1, TGFBR2, SERPINI1, CD83, JAG2, MPZL1, ADAM19, HLA-A, MUC4, CNNM3, FCGRT, SLC39A6, TMX3, PMEPA1, HLA-DRB5, CANX, CCR2, CNR2, AEBP1, BSG, ADAM8, IL7R, FKRP, LILRA4, SEMA4B, LMAN2L, OSTM1, EVI2A, SORL1, LGALS3BP, TTYH3, ZDHHC5, DPP7, NOTCH1, CD28, TGFBR3, ENO1, CD164, LRP10, ITGAE, CNNM4, CD48, NCLN, C11orf24, TMED9, GPR65, LAMP2, CELSR2, LIPG, SLC4A7, ECE1, ACVR1, BST2, SLC39A14, ST3GAL4, PIGT, TM9SF3, IL18R1, TMED7, MCOLN1, APLP2, PDCD1
Column: ppat.1009674.s011.xlsx-Sheet1-Gene_Symbol
Caption: **S3 Table**  List of genes above the threshold of 100 read counts included in the compendium of cell surface protein expression for pDCs in SIV infection of rhesus macaques.(XLSX)  Click here for additional data file

Paper: PMC8270445
